Paper: PMC10564563
Source: Rummagene, which extracts columns of genes from supplementary tables. Genes are given as human symbols even where the study used another organism, and not in the table's order.

Column: rsob.230259.nxml-Table_3-gene
Caption: the 6 MtrBTN2-free samples (TRO1–3, EDU1–3). MtrBTN2-specific SNVs were identified in 8 key genes (**table 4**)  Genes with transcript sequences carrying MtrBTN2-specific SNVs among the most frequently altered genes in the oncogenic signalling pathways. AKT and MYC carried missense substitutions in a protein domainsynonymousPIK3CAPIK3CBPTENAKTp53MDM2MYCFBXW7
Genes (5): CCND1, MXD3, PTEN, SAV1, SFRP1

Column: rsob.230259.nxml-Table_4-gene
Genes (7): AKT1, FBXW7, MDM2, MYC, PIK3CA, PIK3CB, PTEN
